Paper: PMC8343581 (part 2 of 3)
Source: Rummagene, which extracts columns of genes from supplementary tables. Genes are given as human symbols even where the study used another organism, and not in the table's order.

Column: Table_4.XLSX-DEP_analysis-Gene_names
Caption: Click here for additional data file
Genes (2421): SNX9 HP1BP3 RRP9 GYG1 RTF1 DDX23 SYPL1 IQGAP1 PSMD1 FLOT1 SLC2A1 NKRF STRN4 HSD17B4 COPS4 GSPT2 IMPA1 MRE11 LYAR GPKOW RIC8A TES FAU WDR43 EIF2AK2 AARS2 DDX54 AP1G1 AKR7A2 APOBR TMEM33 PSMD8 BRK1 SRP9 RPL24 SUCLA2 PSMD12 GALK1 DSTN MED15 FAH CDK9 RAE1 PSAT1 ALDH9A1 WDR36 CYFIP1 TSEN2 NDUFA2 EXOC2 MYL6 PDXK FHOD1 CMSS1 AFG3L2 INTS1 NUDC GNL2 PPP6C MSI2 ZNF638 UTP15 GLRX5 POLR2G GLG1 CSDE1 NAPRT BLVRB CCAR1 FAM114A2 SLC3A2 CORO1C KRT9 HMGB3 KTN1 PAPSS1 BTF3 RAB5B NAP1L1 MRPL4 BABAM1 YWHAB ATP5MG SUPT16H GPS1 EIF3F VPS51 UBE2S NCAPH CLPB TBL2 THOC1 CDK4 SRP14 GSTP1 NHERF1 FHL2 ANP32B SPC24 STX7 PSMA2 PYM1 RBM12B HLTF EXOSC5 UBXN7 PGK1 KRT1 HSPA9 KRT2 ARHGAP1 ZNF622 WDR33 SLC16A1 ACTR3 B2M WDR46 DERL1 UCHL5 PPP1R8 MRPS27 NSUN5 ATP5ME MAP4 HSPB1 PRMT3 SEC16A GSPT1 SDHB GOLGA3 SART3 MYCBP MTHFD1L AFDN CYB5R1 S100A11 VIRMA MORF4L1 CAVIN1 RBM27 ACADVL SLC25A11 SQLE STXBP5 HIBADH RPL22 RARS2 RNF20 PSMC5 ATP1B3 PHGDH ATAD3B EXOSC8 SMU1 MPC2 DIP2B SEC23B NASP HK1 EEF1G PSMD13 MPST STT3B RPS16 FDPS TYMS ALDH16A1 TUBB CHAMP1 TIMM44 RPS25 CAVIN2 SEC22B PLIN3 TIMP1 HADH KRT5 DLD MBD3 POLR2H TUBB2B AP2S1 DDX56 IMMT SPAG9 RPF2 GEMIN7 CAST AFG2A NARS1 SOD2 FASTKD4 ACSL3 EDF1 ZNF593 ALDOC SEPTIN6 ABCF1 GGCT EIF4E COX17 REXO2 DHX38 MRPS22 CCT4 NUP43 CBX1 MRPS7 SLC25A3 ENDOG DNPEP RPS24 BCL2L13 MDN1 CCDC47 NOC3L CKS1B DYNLL1 CENPV ENOPH1 UQCRC2 LAMTOR5 BRIX1 RABL6 RAN UBE2V1 PHPT1 PLK1 TSLIG3A QNG1 SSBP3 STUB1 ASCC1 PAK1IP1 UBQLN1 NT5DC1 ELP1 SF3B3 PRRC2C VPS4A ARPC2 CLINT1 LEMD3 GBP5 SYMPK YWHAZ IDH2 COX5A TXLNG ISOC1 GBP2 MLLT1 ERCC6L HRNR H1-10 TJP2 ACSS2 PRC1 KDM3B RPL18A HBG1 EML4 HNRNPDL NDUFS3 LARP1 XRCC6 MRPL47 LMAN1 DDB1 AGK COPS2 ANAPC7 SH3GLB1 OXA1L SEH1L ZW10 CPOX EIF2B1 POLR1C AP1M1 SET RPA1 NQO2 NCSTN RPL31 GBF1 CYP51A1 THOP1 DIABLO ARHGEF2 TSLIG3B RAB10 HARS1 PCYT2 NDUFS7 RBM42 PTGES3 RNASET2 RRP8 LIMA1 STIM1 HEXB RPS8 WDR26 UNC45A RBM15 PTRHD1 SSR1 DNAJB1 PSMB4 UMPS CORO1B RFC5 UBXN1 NDUFB11 PPP2R2A NR2C2AP UBAP2L RPIA TOMM40 GLYR1 THBS1 TRA2B SPCS2 RRM2 PWP2 ALDH1A2 ALDH4A1 PSMB1 ATP5F1C TMEM214 WBP11 NCBP1 SON CPVL SRSF6 POFUT1 NUP54 ACY1 EBP GSTO1 ITGB3 DOHH ASPH GMNN TTC1 DNAJC11 SEC23A SESN2 MYH10 MRPS5 LSR LYPLA2 ABHD14B ELP3 PRPF38A ENO1 FKBP1A MCFD2 PRKAG1 PSMA6 WARS1 CDCA5 MTHFD2 RBMXL1 HNRNPF FMNL1 SOD1 TMEM126A SPTAN1 TAF7 CTNNBL1 ZPR1 G3BP1 WTAP DMTN PA2G4 SPTLC1 NELFB ARPC1B SMARCA5 TIMM13 PFKP SNX17 RNF113A RBMX NMT1 LYRM7 TOP1 EPHX1 LMAN2 SURF6 PSME4 BCAS2 PAIP2 TUFM EFHD2 BZW2 THUMPD1 CBX3 ZYX DAXX PRCC TRIM28 DYNC1H1 NOP56 RPL13 LRRC40 NUB1 ERP44 LSM7 PXN RAB32 EIF3I FAF1 UTP18 APIP RPL18 USP14 YKT6 RBM22 EXOSC3 FADS1 LGALS8 CDC123 COPS7B GATAD2B NOP58 HSF1 DAP3 RAP1GDS1 MT-CO2 CSTF2T WDR12 RPAP3 METAP1 ADAR CHMP4B AIP LRCH3 NVL PSMG1 SRPK1 CDS2 TXN RPA2 PPP2R5A KDM2A UQCRH GCC2 GCSH HMMR EXOC6 FAF2 CIRBP GLS RNASEH2B TRA2A PHF5A PRKAA1 GLUD1 UBE2T COPG1 C11orf68 GNB1 IPO5 BAG2 GEMIN4 IDH3B VPS33B NUDCD2 PDCD4 TNPO2 TRMT2A LUZP1 PCYOX1 LARS2 SMCHD1 PUS7 CNP GFPT1 EEF1D NGLY1 LRRC59 NES RAB21 PAFAH1B3 THOC2 HSP90B1 STAT5A CAPG RANBP2 SEC63 DNAJC10 DNAJB11 UQCRC1 MRTO4 EIF4A1 CDC37 RNF5 MPHOSPH10 RMDN3 CAPZA2 PITRM1 LAMTOR3 RHOT2 CPSF4 PYCR1 RAC2 EIF2A HADHA PIN1 EXOC3 CUTA ZC3H8 PAGE1 HCLS1 RPL35A SACM1L ETFB GNS DCTN6 RBM14 HNRNPR RAB35 PSMB2 FBL COLGALT1 KARS1 MRPL53 PTBP1 OLA1 DHFR CNDP2 VBP1 JARID2 RPS13 NSDHL CTSZ ALDH1B1 TTLL12 MCCC1 DCPS TXNRD2 ASF1A TUBB4A MIA3 PREB APMAP ELAC2 RDH10 RACK1 PSMB6 PRPF3 COPZ1 SSB UTP25 LMNA NDUFAF2 DBN1 AP1S2 UFSP2 CHD4 PKP3 PRDX5 NUP188 BYSL DHX30 RAP2B ATOX1 POLD1 UTP14A CCT8 GORASP2 EPB41L2 SRSF9 PRDX2 NOP16 VAPA PPP4C SNX5 NOL9 NSF HEMGN MARCKSL1 LSM12 SMARCE1 PPP2R1A USO1 CAB39 EXOSC10 PTPN7 TARDBP ACBD3 YWHAQ HMGCL CSTF3 PNN UFC1 RCSD1 TPX2 UTP3 KRT14 UBXN6 TMX1 PGRMC2 WDR74 DNM2 NUP205 NDUFA8 GNPDA1 SRP72 GCLM NSFL1C VPS45 OGFR SUGT1 XRN2 DDX39A TECR XPO5 COMMD9 FARSA COX7A2 RANBP3 ISYNA1 PDIA5 NMI XPOT RENBP PLAA NUDT21 NUP160 ATP1A1 CLNS1A YPEL5 ISG15 PGRMC1 MAN2B1 RIOK1 CTSD UBE2L6 CDC23 LBR HNRNPLL RAB27A BCAT1 CHMP2A POLR2L COX6B1 GSTK1 ADD1 TMEM43 COX20 PSME3IP1 PI4KA PRPF40A MAPRE3 TXNDC9 NFE2 SMAP2 NAP1L4 GZMB RPL23 NUMA1 DYNLT1 PCNA RANGAP1 OPLAH PDAP1 AK6 TAF15 CCDC124 TBCE NANS MBOAT7 PROS1 MRPS34 PDCD6IP NIBAN2 EIF3B CDK7 UFL1 CPSF1 DCTN3 TTC27 COPS7A RBM25 RPL13A SLTM SAMSN1 NCAPG SHTN1 TNPO3 MCMBP EDC4 MTDH RAB1A SMC4 MFAP1 CORO7 PSMC3 FUS CPNE3 COPB1 DNAJC9 MRPL48 NDUFA13 HGH1 MOB4 G6PD PRPF4 NUP210 CYCS TEX10 ERP29 PFDN5 EXOSC6 MVD EIF4B SMARCD1 TALDO1 PIGS HPRT1 RAB5A MSH6 OXSR1 CD47 COA7 LONP1 SUGP2 ECM1 NTPCR PSMF1 PPP1CB NUTF2 SFXN1 ACYP1 DPM1 PRPF6 UTP4 CSTF1 ARFIP1 PTPN11 ALDH2 HEBP2 THOC3 PSMD4 TRMT1L LDHA MTREX EIF2B4 KPNA2 RPL7L1 CCT5 GART TMSB4X BAG1 MRPS28 NOC4L CPT2 MORC3 PPP2CB PRIM2 BMS1 HSPE1 CD44 ZC3H13 PGLS ESD HUWE1 HDGFL2 MAK16 PRRC1 NUSAP1 TRPV2 P4HB BCL2L1 ANP32E SEC61A1 ASNS DDX5 MANF SLC7A5 ILF2 ECH1 RRP1 TKFC AATF NELFCD WDR75 RPL37A ATL3 ESF1 PSMD5 CBFB EIF2B3 PUM3 AP3S1 RHEB PMPCA PGD HNRNPH2 NDUFS5 NPEPPS NDRG2 UBE2A MCM7 TMEM14C SPTA1 RPL19 TNPO1 ILF3 LSM14A USP10 DIS3 DSP RPS29 IMPDH2 CDC5L MAPRE2 CHTOP SSRP1 TIPRL UBAC1 S100A4 PLEC VPS39 MACF1 MRPL44 INF2 RER1 ELP2 RBM39 GNL3 SEC13 MCCC2 CAPZB S100P USP7 UNC13D JMJD6 UBA6 GALE COPS3 EMD NONO PITPNB NUP98 PUS1 CAP1 ZMYND8 BANF1 AHCTF1 MRPL50 ARHGDIB TUBB4B USP11 MAGEC2 CKAP5 MRPL11 ARF4 VCL RPS4X RAD23A DCAF7 RSF1 TP53BP1 NUP93 OCIAD1 DDX27 ALDOA TBCD GP1BB IDH3A UBA2 TLN1 C9orf78 SKP1 MTPN GCN1 AIFM1 RARS1 PARP1 RAB11FIP1 BAX RIMOC1 SLC35A4 PLBD2 ATP6V1G1 TXN2 TWF2 RRP12 GIGYF2 AHNAK SYAP1 MNAT1 XIRP1 MAP1B NDUFA12 OTUD6B VASP GBE1 PLP2 TBCC TIMM9 CFL1 COTL1 DNTTIP2 CLTC ICAM1 SERPINB2 CIAO1 BLVRA NSUN2 ACBD6 SNCG ATP6V1D RBM6 FUBP3 SDHA DCTN4 PRKRA RPS28 GPI ZMYM4 SEL1L PFKL RPL38 STX12 CYC1 GOLGA2 PTER PSMA5 DDX1 STRAP STK24 CHCHD3 PPWD1 NBAS TSC22D4 CTCF JUNB PPP3R1 PPP2R1B HDAC6 MRPL9 PPP6R3 COIL IDI1 HNRNPAB SLC5A6 NUP58 SORT1 DNAJC19 XPO7 ALDH18A1 ARPC5 PPP2R5D CANX UBE2G2 DUT NECAP2 EWSR1 EPS15 SLC25A21 TUBA1B TMEM70 DNASE2 DDX10 SCYL1 POLDIP3 TOMM5 COX4I1 ABI1 GATA1 LSM3 MTX1 RNMT RNASEH2A PPA2 NDUFV1 KRT10 AVL9 MKLN1 PAK2 NIPSNAP3A MACROD1 CCT3 CTSB CIZ1 ZC3HAV1 ARHGAP18 PDHA1 PDIA4 COPB2 ATP5MF FAM120A SNRNP40 SLIRP AP2B1 RPLP2 SNRNP200 MRI1 ELOB SLC38A2 SMARCD2 YME1L1 IARS1 DIMT1 RAB3GAP1 CPSF7 VIM SF3B2 MDH2 PEX19 MYO1D CALU DDX17 RPL3 GINS4 POLR2B PPIF P4HA1 FDXR MPDU1 OGDH ARHGEF1 APRT CRYZL1 FKBP4 UGGT1 MPP1 LRRC47 RPL14 FLNC LARS1 KHSRP HSPH1 AKAP8 COPS8 LZIC MTHFR NUCKS1 DHX15 SRSF7 DNPH1 RPL35 TXNDC12 CUL4A SQSTM1 RALY ARFGAP2 GMFB IPO11 KPNA4 PFN1 PPID HNRNPUL2 CAPN1 LIMS1 GOLPH3 SNW1 AP3M1 SUN1 BOLA2 MCM4 RGS10 GAK SERPINH1 CNPY2 METAP2 MACROH2A1 AGPAT3 SUMF2 GPATCH4 DNAJC21 RPL30 PRAME GPD2 OGT DOCK7 NDUFB9 ACADM COASY BLOC1S5 PHF6 EMC1 CEBPZ NUP153 PDHX ZCCHC8 PARVB KIAA1143 LSG1 SAP18 PPP6R1 DYNC1LI1 UBFD1 SNRPD3 FEN1 MRPL12 NSA2 CMAS GFM1 WDR82 LTV1 RFC4 DHCR7 U2SURP SCAMP3 CCNB1 SF3A1 EED DLAT UTP6 ZNF787 SNX1 NIBAN1 F11R SSR4 SPTLC2 ESYT1 APOBEC3C HDAC1 PRDX6 RBM10 KCTD5 PSAP HMBS ITGB1 TOMM34 YARS1 PNP ARG2 PSMC4 SRSF11 SDF2L1 RPL4 ZFR RNPS1 LAMTOR1 S100A13 AKR1A1 PSMG2 PGP HIBCH NHP2 ASAH1 DPY30 SRPRA SPRY4 WDR3 HTATSF1 ORC2 MAPKAPK2 CHCHD4 UBE4A NDUFAB1 HAT1 DDX47 MRPS15 NME2 PELO COA6 SAMM50 UFM1 ACIN1 ZC3H4 SERBP1 COMMD5 SEPTIN8 MTA1 FLII CLUH NENF MRPL39 HADHB FXN SMIM1 EIF5 HNRNPC STOM SEPTIN11 DDX21 QKI ABCF2 PSME3 FLNA EFTUD2 EIF3L LUC7L ATP5F1D TCERG1 ALB WDR77 TKT MCM3AP ACADSB USP19 SNRPA1 DPYSL2 PRKDC EXOSC4 PRPF8 CFAP20 PPP5C ABHD16A KIF2C EIF5B VPS28 VPS18 CALR RPL21 MAT2B CTPS1 SRP54 CSNK2A2 GABPA ZC3H11A METTL1 SBDS KRT8 IFI16 MTCH2 ETF1 TRAP1 EMC2 CTU2 SEC31A HBA1 NCLN RPL23A NAE1 CCDC9 FDFT1 ARPC5L DECR1 RAD23B MLEC PCBP2 SCAF4 DBNL DNAJC7 NDUFS1 ATP5F1A FARSB ACP1 NELFE KRR1 SRRM2 GSN IARS2 TCAF1 SRPRB SAAL1 AIMP1 SELENBP1 GTSF1 SNIP1 DDRGK1 TMED2 ACSL4 FAM162A PCLAF BTF3L4 POLR2C TRAPPC3 GNAI2 RAB3GAP2 RAB3IL1 PABPN1 TRMT112 ABL1 STXBP2 HMOX2 LSM6 SPAG5 PRKAR2A EHD1 OPA1 FKBP8 PSMC6 PPM1F MRPL45 SCAF8 SUCLG2 CHD1 MTHFD1 SPC25 PCMT1 LTN1 VARS1 UBTF EPS15L1 WDR5 KRI1 PPT1 NPM1 RTCA RCN2 EHMT2 OXCT1 POLA2 GPN1 AGPAT1 RPN2 MRPL1 EIF3H TTC4 RPS2 CCT6A CDC73 IPO9 LRWD1 PTRH2 HNRNPA2B1 ANXA11 NXF1 HNRNPM PYCARD CLASP1 AQR RBBP4 CDCP1 SEC24A SMS TMT1A SSU72 PCM1 MRPS9 RBM17 FHL3 PAGE5 OPA3 YWHAH MTX2 PGAM1 BAG3 BRAT1 VDAC2 PITHD1 TFB2M NUCB1 MAVS CPPED1 ACTN4 PSMB5 COA4 MYADM TPR PPIL1 PPP4R1 ADH5 TSNAX PYCR2 PSMD11 MCM5 URB1 TERF2IP EMG1 POLR1D RALA SNRPD2 RPL12 ECPAS DNAJC8 FKBP5 TPM3 CDK1 DDX42 DNMT1 HSPA4 VPS26A OTUB1 NGDN CDKAL1 SNRPA TOP2B HSBP1 RNF2 GATAD2A PAICS DHX16 CRTAP HK2 PRMT1 CNOT12 MCM6 SAE1 AHSA1 POP1 BHLHE40 CNPY3 PPAN USP15 TBL3 RTRAF MICOS13 SF3A2 FLAD1 TXNRD1 EHD2 KPLCE CMIP CPSF3 PPM1G SGTA MCM3 BZW1 RPS3 IGF2BP2 DDX50 ATP5PF TRMT10C MAP2K1 RPS14 TBCA MCAM PHB1 ZNF326 ABCF3 PLOD1 NELFA MEAK7 H1-3 AGL SRM NAPA CPSF6 UROD RPS7 KLC1 PFDN1 USP34 SNAP23 CLIC2 RRBP1 RPS19 GALNT2 SNX6 YOD1 SRP68 TACC3 PPIL2 EDC3 MMS19 PBK YLPM1 TOMM22 DDAH2 ANXA1 EIF3K CDK5 UBAP2 PSMA7 THOC6 ZWILCH AP3D1 NUMB PRPF38B CHORDC1 TRIM33 KIF11 RPS17 KLC2 DEK DDX46 ZFP91 DHX37 PYGB SNX2 FN3K ATP5PO LANCL2 ACAA1 FERMT3 JUP RPRD1B NUP62 EHBP1L1 CKB AP3B1 HSPBP1 ACAA2 PDCD6 CDC45 FTSJ3 SLC27A2 IRF2BP2 POLE3 LGALS1 LARP4B GMPS EIF3A CTTN RPL32 PGM3 RPL36 TPT1 POGZ COMT NCOA5 DCTN2 RNF181 CARS1 EIF4G1 HRC HEXIM1 CSK SPR VPS33A STAT3 FH PSMD7 SMNDC1 TRIP13 AHCY UBR4 OSBP TAP1 ZC3H18 MAGEC1 TOMM70 DARS1 UBL4A EXOC4 GTF2F1 CARHSP1 ARCN1 COPE VRK1 PRKCSH PSMB3 CDK5RAP3 ATP6V1C1 IKZF1 BMP2K DAZAP1 TXLNA IFT25 SARS2 CDC42 CLTB PTGES2 COPG2 PABPC1 ZCCHC3 PWP1 PPIA DGAT1 POLR2E RBM4 P4HA2 GSS SEC24C NACA NUFIP2 RTN4 LSM1 PCBP1 ARMC1 CYRIB RPS6KA3 ARL1 TPP1 NUP37 NOTCH1 EPHX2 KIF22 TXNDC17 CIAPIN1 PFDN6 NPLOC4 LIG3 FKBP3 PRPS1 GANAB GOT1 HBS1L SNU13 ANXA4 SYNGR2 ZNRD2 RAD50 USP47 CCAR2 PAIP1 TGM2 SPCS1 FUBP1 MRPL28 CTSL ECI2 GNB1L PFAS LTA4H POLDIP2 MDC1 ACTN1 BLMH LRPAP1 KIF4A RSU1 ZC3H15 ZMPSTE24 RANBP9 CDV3 POLR3D CSNK2B RUVBL1 GOLGA7 SF3A3 DCUN1D1 LDHB PGM2 PRKAR2B BSG SLC25A13 ALYREF VAC14 SCFD1 TBCB GRHPR VAMP8 RPRD2 CCDC86 TAF8 PELP1 ADSL SAFB2 IQGAP2 RPA3 DNAJC2 SLC25A1 MKI67 RAB14 RIF1 LRRFIP1 RDH13 MAP2K2 SLC30A7 HNRNPA3 POGLUT3 AP2A1 RRP15 DSC1 PHIP CUL2 AAMDC SRSF10 CS RPL11 PDCL3 CMPK1 CDK12 SLC25A6 AURKB NMD3 PPIH TIMM8B CMBL EXOSC9 BAZ1B UFD1 MRPS23 RPP30 SEC61B RCC2 ATP6V1E1 TMOD3 LAS1L EIF2D DKC1 AKT1S1 LMNB1 PBDC1 TRIM25 DARS2 PSMD2 NCAPD2 PDLIM1 PPA1 LANCL1 ARIH2 OARD1 GRN DBI SF3B1 PSMD9 MRPS35 GAPDH STIP1 NPM3 RUFY1 ITGA5 GFUS SPTBN1 ATP6V1B2 BID NME1 UBE2K CLCN7 TIMCC TSC22D2 RPL17 DNAAF5 GAPVD1 HIC2 BAIAP2 EML2 CYB5B PREP RPL7A ESYT2 COX5B MIX23 CISD1 TXNL1 PQBP1 MINPP1 CTR9 THOC5 DUS3L DPP3 ATP6V0A1 KIF5B TACO1 ACSM3 SLC1A5 MCTS1 MAPK1 PRPF31 ABHD10 DPP7 ABCE1 NDUFS6 CFAP298 STRBP PITPNA DNM1L PSMA4 KPRP ERO1A GLUL ACADS PSME2 PCNP CSRP1 MYDGF RSL1D1 NUP88 EXOSC7 HEATR3 MMUT POLRMT USP5 ZFPL1 PDHB UBE2O ACTR1A USP48 PKN1 SBNO1 CYB5R3 S100A16 PRPSAP2 RPS6 RPS20 PPIB PTPN1 ARPP19 ZNF207 PPP1R14B NOP2 LYPLAL1 TUBA4A HDLBP HNRNPA0 MGST3 NUCLEOLIN WBP2 API5 SERPINB9 SEPTIN7 HBZ ACAT1 EIF4G2 PDIA6 NUP50 IGBP1 DHODH CCDC22 BOP1 CHRAC1 SLC25A10 CEP170 RPL5 HSD17B10 ARMC10 MTOR SPCS3 SCP2 GTF3C1 CBS NAA15 PPAT XPNPEP1 GLO1 NDUFA9 REEP6 RPL27 ETFA ALDH1A1 ARF5 PRDX1 PDS5A CLIC1 MOGS ATP2A2 RPL7 EEF1E1 CRLF3 SYF2 RECQL RPS15 MFGE8 PSMA1 HNRNPH1 EPRS1 SKIC8 HSDL2 PSPC1 ANXA7 HMGB2 HMGA1 TSFM AGPS DRG1 UPF1 CAD THOC7 PSME1 NUDT5 EBNA1BP2 MYL4 ARRB1 NNT NOP53 STAT5B RPS21 LIG1 DLST GDI2 PTCD3 RNH1 APOOL CENPC TUBB8 NCBP3 STOML2 CTSC MESD DDI2 TOP2A LRRFIP2 SNRPF PRDX3 SEC11A SCCPDH GGH SNRPE ARMC6 DPF2 PPP1CA NUP85 TUBA1C NDUFV2 USP8 CRKL RNASEH2C TRAFD1 NAA50 NOL11 RPL10A KRT16 PSMB7 NAT10 NDUFA5 SDF4 RAP1A BRCC3 BCAP31 RBM28 TOE1 EIF3G CSTB IPO4 DDX41 CAT ODR4 MRPL49 TUBB6 ERAP1 SLC25A22 PSIP1 COL6A3 NUP107 RPS9 RRM1 ISCU GPATCH11 OGFOD1 PLOD3 ARL8B SERPINE1 P3H1 SCAF11 ATG4B INTS3 IDH1 PNPT1 YWHAE BUD31 KYAT3 BPNT1 GLRX3 ATP5PD ATP6V1H FTL NDUFS8 MAPRE1 PSMD6 UHRF1 DCPH1 STRN GEMIN5 MCU SSBP1 TAGLN2 ACO1 OAT UBLCP1 ATP6V1A SFPQ MT-ATP8 PML HM13 PAPOLA ARAP1 GRWD1 GTF3C3 EIF3D GLB1 PRKAR1A DPM3 PRP4K HYOU1 ACOT13 NDUFAF3 YWHAG TRIP6 RPL15 SLK MATR3 DFFA TMPO MCRIP1 FECH COPS6 UBE2M PTBP3 WDHD1 TBC1D15 ADK VAPB PSMD14 TPD52L2 TSN CAPZA1 APOBEC3B PES1 VDAC3 PRIM1 MSH2 AKAP12 WDR70 ANAPC1 NIT2 C1orf35 NDUFB4 HSPA14 ENY2 DCAF13 RPL29 KDM1A HNRNPUL1 ERMP1 HSD17B11 CZIB RPP40 NUBP2 FASTKD2 PFDN2 ZNF428 SIN3A STMN1 CUL4B CA8 IKBIP SRRM1 ARID3A NTMT1 NOP14 THUMPD3 ACAT2 EXOSC2 TFAM RPS12 CLIC4 TIAL1 PPIE TOR4A TMA7 GBP4 UAP1 CTBP1 SNRPD1 CSE1L ANP32A GLOD4 QPRT RPL28 PCK2 RPL9 CRYZ DHRS9 CCDC12 ATAD3A SERPINB1 HINT1 LAMP1 TIMM8A HBE1 ANKHD1 RCC1 ZC3HC1 LSM8 SORD FLNB MRPL54 CD2BP2 LUC7L3 ZWINT NRBP1 ELOC DCXR STAT2 TARS2 HNRNPD SAFB TPMT PDLIM5 CALB1 RPLP1 NOC2L DR1 NOLC1 GALK2 UQCRB THYN1 SEC23IP CAND1 NDUFA10 KGD4 ADSS2 NAPG MRPL27 CSTF2 RNPEP DCD MOV10 HNRNPH3 SNX3 HTATIP2 LETM1 BCLAF1 PNPO RCOR1 OSGEP SEC24B FXR2 RRP1B DRAP1 CMTR1 EIF2S2 ECHS1 EPB41 GUSB PSMA3 CAPN2 RAVER1 SF3B4 COX6C CUL5 ACACA AKAP1 DUSP23 FIP1L1 WDR55 EIF3M LASP1 RPL8 ANXA6 AK3 MAP1S BUB3 TMED9 DHCR24 SEPTIN5 XRCC5 RAB5C PDIA3 PLEKHF2 DHX9 PPP1R14C IDE CRK LAMP2 PPME1 TMED7 RBBP7 SAR1B PPP2R5C FUNDC2 FOSL1 UROS YTHDC1 DIAPH1 TFRC AIMP2 STXBP3 PRPS2 MYH9 RDH11 REPS1 PACSIN2 TIMM50 ESS2 BCAT2 NAXE TBC1D24 NOP10 NUCB2 MRPS31 SARNP SUN2 ATP5PB NUP133 GRPEL1 ARPC3 LAP3 ATP5MK UQCRQ NDUFB10 NT5C AGFG1 BCCIP KIF2A DTYMK MYBBP1A RAP1GAP SURF4 S100A1 PAF1 SHMT1 ATXN10 AUP1 PDCD11 LARP7 AP1S1 MAD2L1 NIFK PPP1CC MAD1L1 GNL1 CHERP USP24 YARS2 TPP2 APOO BAG6 EIF3J EIF2B5 GHITM OSBPL9 TFG SNAP29 UBA3 DENR GAR1 AK1 COX6A1 EIF1B EIF4A2 ITPA SMC2 ARL15 THG1L MEPCE ILKAP C1QBP PIP4K2A DSG1 LARP4 DPH5 PLD3 HMGCS1 TPM4 TPRKB DNAJA2 GTPBP4 JPT1 SF3B6 YBX3 RDX PREPL ANXA3 ERLIN2 BKGD TCOF1 RPN1 TTI1 NDUFA6 PTPN23 RBM34 PPIL4 PPIG RHOG PFDN4 MAGOHB RBBP5 PEX14 RRS1 PICALM TSR1 TOLLIP ACOT9 TJP1 ELAVL1 DCTN1 SAR1A RPL26L1 TP53RK AASDHPPT MRPL38 SRI NUP214 CHURC1 ACSL1 DNAJA3 FTH1 HBQ1 RIOK2 PAFAH1B2 IST1 PSMD3 NOL6 VAT1 NUBP1 VTA1 SNX12 PARN CCDC6 USP39 LMNB2 TCEA1 PRKCB METTL13 MECP2 EIF1 MAGEB2 KPNB1 DCTPP1 GRSF1 ATP6V1F HEATR1 WDR44 PPOX CCT2 CWC27 HDGF RHOT1 ECI1 PEPD CBR1 BROX STAU1 GSR NDUFS2 PKLR AAMP PLCB3 LSM2 LRBA LRPPRC FUCA2 APEH CACYBP PGAM5 TF HACD3 PARK7 YBX1 ANK1 GALM INTS14 CLCC1 GMPR CPSF2 TM9SF2 EXOC8 TRIR UBE4B ATIC PIP4K2C SH3GL1 DDX18 PSMC1 GTF2F2 POLR1G TOMM20 TELO2 NLN ADI1 NOB1 CTNND1 PPP4R2 CCT7 PMPCB RAB7A BRD4 HPF1 HINT2 NUDCD1 SHMT2 RMDN1 SH3GLB2 PDLIM7 POR MRPS18B CLTA IWS1 RBM8A HDDC2 RBM3 SUB1 HSPD1 YRDC NOSIP PANK4 ARL6IP4 SDSL TGFB1 NAMPT HNRNPL GSE1 KIFC1 TK1 WDR1 LSS EIF2S1 PEBP1 LZTFL1 TXNDC5 LYPLA1 FSAF1 PABPC4 AAAS VDAC1 KRT19 LUC7L2 CD2AP RBM12 ME2 PLRG1 ASPSCR1 MAT2A APOA1 ZC3H14 IFI35 CPNE1 ISOC2 COPA EPPK1 SPN ANXA5 FANCI WAPL INTS11 ATXN2L THRAP3 PRRC2A FASN PDLIM4 SF3B5 RPS27 MRPL41 WDR18 SEPTIN9 TOR1AIP1 ACO2 EEA1 ACAD9 NUDT3 KRT18 SUCLG1 IGF2R NPC2 HNRNPU RPS6KA1

Column: fcell-09-698639.nxml--Protein
Caption: proteins were identified; 492 proteins changed at least 1.5 fold with NK3.3 EV treatment. **Table 3**  Proteomic analyses of NK3.3 EV-treated K562 cellsGZMBCD47IKBIPITGB3CD44ICAM1GBP2STAT1NMIITGA5TGFB1NKRFBAXMCMBPCDCA5GMNNCDK4PTP4A2; PTP4A1GINS4CDC23KIAA0101BRAT1POLA2CDC45CDC123PCNATFRC
Genes (19): CCR7 TNFSF4 ALCAM CD86 VCAM1 CD53 CD63 ICAM1 PTPRC CD48 CD2 CD82 CD44 HSPA1A TNFRSF18 CD47 CD70 ICAM3 CD59
